Paper: PMC11949018 (part 1 of 4)
Gene lists read by software from the paper's tables and supplementary files (Rummagene). Names were converted to human gene symbols, whatever the organism studied; row order is not kept.

Column: jciinsight-10-187172-s028.xlsx-Figure_1-Unnamed_12
Genes (600): DCXR, CFAP221, WIF1, PLAGL1, HSD17B6, STEAP4, GUCY1A1, NR3C2, SCGB3A2, HPCAL1, GAB2, SFTPD, DHCR24, CISH, TNFSF12-TNFSF13, DLC1, SLC2A3, CATSPERB, DCDC2, ITPR2, HKDC1, CYP1B1, SC5D, HP, ADGRE5, CFL2, LRP2BP, SERPINF2, SQOR, ERLEC1, RIPOR2, SLC22A15, DAPK1, CCNJL, ACSL5, PTP4A1, SDCBP, ANKRD44, CD38, CNKSR3, NEBL, SLAIN1, OXNAD1, MMP28, TCOF1, NAPSA, NLGN1, SHROOM3, PRR15L, PARD6B, LIFR, HLA-DQA1, C3, BANK1, AKAP7, EIF2S2, LONRF3, COL4A3, EPDR1, TTC39A, ESYT3, ADGRF1, PAQR5, BAHD1, GSTA4, MICAL2, CLIC4, POLR2C, HSPB8, RASGRP1, HLA-DRA, FAM184A, VDR, CAPN8, CGN, SFTPC, RAPGEF5, LRATD2, RPL23, DCC, SFTPA1, C1GALT1, DGKD, RASSF5, PTPRG, HMOX1, TOX, AGER, SLC27A4, EPHA4, CEP70, DUSP16, NDUFAF3, ACAT1, ST3GAL6, ETV5, CCDC141, BMP3, RAB11FIP2, ATP8A1, STARD4, CLDN3, CCDC30, ASAP3, P3H2, COL4A4, PARM1, WWC3, TMEM87A, KDM2B, CDK2AP2, MPP7, CPAMD8, CAT, SMC4, LGMN, PTPN1, MID1IP1, NDNF, RAB27B, DIAPH2, FEM1C, LIPH, SEZ6L2, SH3KBP1, COL8A1, CADM1, CXCL2, ERICH2, RHOBTB2, PFKFB2, GADD45G, WWC1, GLCCI1, FAM20A, SOCS2, DPP4, TMPRSS2, LPIN2, PDE4D, DMBT1, KNDC1, CECR2, SSH2, RDH10, MT1G, SNX30, GNG5, MAGI3, MTHFR, PLA2G10, HLA-DPA1, KCNJ15, FMO5, TCIM, SLPI, LRRC36, SLC27A3, ALPL, ST20-MTHFS, NRGN, GPC5, RPS6KA2, RAP1GAP, CDC42EP1, WDR11, PLPP3, CLCN5, FASN, ST7, PPP4R4, ABCA3, DOT1L, IFT57, BTBD16, CYP2B6, SOD3, PAG1, C4B, ABHD5, NR2F6, FRY, PDZK1IP1, SFTPA2, TBC1D4, SLC26A9, TTN, PDE4C, NCEH1, VWA1, LIN52, RASSF8, GLS, CASP10, SSR3, FADS2, EMP2, BCAP29, GKN2, DUSP6, SLC7A2, SGMS2, ESAM, CCDC69, RUFY3, RCAN1, NPC1, DRAM1, LGI3, CXCL3, NR1D1, UQCRQ, CXCL17, MT1E, DHCR7, FAM241A, STX3, SPIRE1, FREM2, SYT15, MFHAS1, MTARC2, XBP1, CHSY3, AQP4, TFCP2L1, CHI3L1, SLC25A4, MITF, ETV1, NNMT, ALOX15B, TAPT1, SLC39A8, MTHFD2L, ACSL1, PPP1R9A, FHDC1, IL20RA, MEGF6, TEX14, TMC5, TMEM9, XAB2, MAGI1, KCNQ3, PCDH9, ACADSB, MYEF2, CTSE, CRB3, DPYSL2, NPC2, SPNS2, SCD, SLC34A2, TMEM163, PLD3, SCEL, SLC39A4, DNAJB9, CREB3L1, CHCHD7, TMEM164, ODC1, MSMO1, RND1, ERN1, PON3, GYPA, CLDN18, SCTR, PPP2R5A, STARD13, CDKL5, ABCC9, PMM1, ATP11A, FURIN, PLA2G1B, SNX25, ROS1, RASEF, HLA-DQB1, SLC22A3, CABLES1, STAM, AREG, PTGFR, KLF2, ALDH6A1, SUSD2, PROS1, ORM1, TNFSF15, ANKRD29, HOPX, NTN4, SPRY2, ABCC4, RAB27A, TMEM116, BMP1, TSPAN13, DBI, CFTR, BMP2, CSF3R, SDC2, RNASE4, TLCD4, TREM1, ACSS2, SLC2A13, CGNL1, TM7SF2, LIMD1, OCLN, PRTG, COPZ1, GPM6A, CDKL2, MCUR1, PIGA, CD36, CITED2, PNRC1, NPL, LHFPL3, USP13, FAM110B, PLXND1, TST, CA2, PEBP4, RILP, EGLN3, RGS16, TNIK, PGC, UQCR10, DCPH1, MRPL14, ERG28, TC2N, KIF22, CACNA2D2, MTRR, PIP5K1B, FLVCR2, GUCD1, SCIN, ISG20, NECTIN3, MAN1A1, LIMCH1, TMEM245, UNC13B, SORBS1, C2, ATP6V0A1, RRAD, CPM, GJA1, ARHGAP31, SELENOP, MEF2C, MREG, TMEM125, ASRGL1, SLC16A10, SOD2, SEC11C, ARRB1, ZNF385B, PTPRM, MTARC1, DESI2, SEC61G, HMGCS1, COLEC12, SCAI, SFTPB, NECAB1, CCL20, KCNJ8, FTL, IGSF3, NUPR1, TANC2, CLIC2, ELOVL1, USP54, MLPH, AFF3, RIPOR3, CTSH, SNX24, ADGRF5, CHRM3, NECAB3, NFKBIA, ELAPOR2, MALL, SLCO4C1, QDPR, DDAH1, SDR16C5, ACOXL, MAPKAPK3, LRRK2, NALF1, JAK1, AGR3, ARRDC3, DPM2, HK2, NCMAP, SPRY4, RMC1, MROH5, QSOX1, IDI1, NOS1AP, SLC22A31, ZNF444, BTBD9, CENPX, SFTA2, COX17, PTER, TMEM108, CROCC, SYNE1, HLA-DRB1, SEC22B, FGGY, NPNT, GPD1L, PLCH1, AGPAT2, ERBB4, DNM3, RAB17, PRKD1, PITPNM2, CSF3, FOLR1, CKS2, PARP16, EDEM1, PXMP4, ATP13A4, LPCAT1, SNCAIP, PID1, AUTS2, MFSD2A, PPP1R1B, NINJ2, CPEB2, SLC6A14, PLCXD1, MVD, EDNRB, FAH, JUND, UBE2E2, AKAP13, KCNK5, MYO16, LPL, GK, LAMP3, CD83, CELF2, TSPAN3, BCAT1, VEPH1, HLA-DPB1, PHACTR1, SLC5A8, OPHN1, GOLT1A, ZNF710, ADGRD1, PRKG1, CISD3, ABTB2, SLC41A2, PLIN2, NR1H2, AK1, AGR2, DNM2, ZNF281, CHI3L2, PACSIN2, ACOT1, ARHGAP29, GADD45B, B3GNT7, MGST3, LURAP1L, PPP1R15B, ZDHHC21, RNASE1, MYO1B, FMN1, LRP6, MPST, FAM149A, SRD5A3, HHIP, ASAH1, FBP1, CD302, PIGR, FABP5, FADS1, PEG10, CHP1, STXBP1, S100A9, POLDIP3, ARHGAP45, CNOT8, PLA2G4F, PTRHD1, SMAGP, GANC, NUDT16, ADAMTS9, MLLT3, AGBL1, CADPS2, RAB20, SMIM22, DLG2, TAOK3, ARFGEF3, ICAM1, HLA-DRB5, ACSS3, SERPINA1, SHC3, SULT1A1, DGKI, TMEM141, LRP2, SQLE, ARHGEF38, FILIP1, LMO7, TMEM41A, MAP3K20, CLIC3, SHISA2, ARHGEF1, LGALS2, SIAE, CRTAC1, CYP51A1, WFDC3, TACC2, ADGRV1, C4BPA, FNIP2, LGALSL, WWC2, GPR160, MCTP1, PRKCZ, TFPI, PAPSS2, SESTD1, FGFR1, RFTN1, LSS, ROR1, AADAC, HPN, ACADL, FAM177B, CD74, RIPK2, RASGRF1, ID4, TMEM97, FZD5, CYBRD1, CPB2, SELENBP1, MRPL32, ARMH1, H1-2, MEGF9, TMSB4X, MARCHF3, AMMECR1

Column: jciinsight-10-187172-s028.xlsx-Figure_1-Unnamed_16; jciinsight-10-187172-s028.xlsx-Supplemental_Figure_10-Unnamed_2
Genes (1290): LGR4, HMCN1, GOLGA6L9, GOLM2, CLMN, SLC25A43, KCTD1, SPDYE5, MACO1, AHNAK, YEATS2, GPC1, CYP4Z1, MIPOL1, PTPRQ, CDH26, RIC3, PRPSAP1, PHYHD1, CFH, FRAS1, NMRAL1, ZYX, CLEC2D, NT5C, NUMA1, SPDYE21, RLIM, EFNA5, UTY, FARP2, POM121, NDE1, PACS1, CLCA2, FERMT1, BMPR1B, UBA2, SEPTIN2, CRYBG1, PUM2, NIN, DSP, C5AR1, RIPK4, CNN2, SPAST, LMO4, DYNC2H1, AFF1, SLC35F2, SMIM35, CEP68, ZMAT3, CCDC138, MARCKS, ZNF875, HS3ST1, FRMPD4, USP48, KDM7A, SLC7A1, APP, MMP14, EFHD2, BCL2, MYH10, CX3CL1, PMEPA1, OTULIN, PCCA, PLAU, KDM1A, TMEM154, SYT8, RBM28, IL33, PALLD, GNB1, ZNF544, ABCG1, KLF4, PPP1R13L, ST14, ARL3, RRP1B, TFCP2, EXOC7, STRN, UBE2E3, KMT2A, TUSC3, NAP1L4, ASTN2, ASCC1, TNFRSF19, LRP1, FA2H, LRIG3, NISCH, ZKSCAN1, OXR1, KCNQ5, ASXL2, CNOT6L, WDR45B, CAPS, EYA1, KDM3A, HELLS, TTC39C, FGFR3, SYNE2, AHDC1, DHX57, R3HDM1, GRIP1, WDR37, RNF19B, PHLDB2, BASP1, LMTK3, MTMR3, SSH1, VTI1B, SHISA5, TFRC, LPGAT1, TRPM4, NEDD4, EMSY, ZFR, NSD1, HOMER2, TINAGL1, KRT6A, STK10, GMPS, LY6E, CHST15, HS6ST1, LPCAT2, PRXL2A, CSNK1A1, TGFB1, AGAP4, PKP1, GLUL, NFIB, GNA15, TCF4, GNAI1, GOPC, RGS12, ELP2, CAPN12, PRSS23, EXOSC10, RIN2, SLC49A4, PIR, CLYBL, PERP, RGCC, PIK3IP1, SH2D3A, GNB5, USP28, CRIP1, UBTD2, CEMIP, KIF21A, NFIA, HES1, TBC1D9, HHAT, TNRC6B, PLEKHS1, FBXL4, GLUD1, SBF2, ABAT, PRUNE2, NHLRC3, CLSTN1, RASSF6, ARFGEF1, BMP7, IFNGR1, KRT15, NAIP, NRG1, JAG1, CHCHD3, LRRC1, GSN, ZDHHC17, BRWD1, SLC27A1, IDH3A, DAPK3, MYH9, FAF1, EMB, RIOK3, GOLGA8B, MTAP, MICALL1, NTN1, HPS4, THSD7B, CD99L2, SEMA3C, PKP4, CMIP, SYN3, PHACTR4, DHRS3, ELMOD3, ALDH1A1, MBTD1, NAT10, GMDS, ENTREP1, IRAG2, TRERF1, TFAP2A, POLR2B, DNM1L, GPC6, MSI2, BCL11A, TRMT9B, SEPTIN9, LDLRAD3, CTBP2, ASAP1, CNTRL, ZNF90, CDH12, INPP1, RPS6KA5, ZNF608, FAT2, NLGN4Y, OAF, MYO19, POMGNT1, SRGAP2B, NPIPB15, SERPINB5, HEATR5B, ACVR2A, POLR2J3, ANOS1, NOTCH3, PTPRZ1, EDNRA, ROBO1, XPR1, ZC3H11A, CHL1, DTNB, FRMD6, LRCH1, POLB, ZSWIM6, BMERB1, TAX1BP3, GAN, IKBIP, GRIK2, TUBB6, WWTR1, CNTNAP3B, RAPGEFL1, MMP1, KYAT1, DUSP2, IKZF2, MRTFB, GLIS3, GCLC, N4BP2, CBR4, USP31, CPT1A, USP9Y, SLC4A7, PALMD, CDH13, CHSY1, PTPRS, SETX, CBFA2T2, PDPN, CDIP1, TCF20, PRPS2, EXOC6B, TNPO1, REST, UGT1A8, POLR2A, ABCC3, PRKAA2, NHS, BLOC1S2, TAF1B, ZNF83, PSMG4, ANXA2, IGFBP2, VCAN, CCN2, DOCK7, LAMB3, SH3BP4, ZNF37A, HMGB3, GALNT18, SLC25A26, IRS1, STK38L, HECA, ANKRD36, KAT7, LAMA3, ACER2, JAZF1, MMP7, EGFR, RAB43, AP1S3, SLC2A1, PHLPP1, RRM1, BCAS2, RARG, FIP1L1, PAPSS1, TENM2, DDHD2, RBBP8, KIAA0825, TMEM131, SLC22A23, UCK2, TEAD3, FMO2, LPAR1, DIPK1A, DNAJC17, ZFPM2, WDR12, SORL1, SLC25A12, CDR2, RAP1GAP2, ANKRD36B, ANKRD26, DEF6, TMEM14A, TTC19, PDE7A, KDSR, CMTM7, KIF2A, RAD51B, RNF215, LNPEP, PPARGC1A, KIAA1217, COPS4, SBNO1, NCKAP5, CD9, TMEM45A, UBE2Q2, LPAR6, FBXL2, ARG2, PCED1B, CLASP1, HDAC2, SPICE1, TRPC6, CACHD1, ELAPOR1, DACH2, SYNRG, ZSCAN18, DCLRE1C, GHR, EFCAB13, DSE, KIF26B, PROCR, WASF2, ACOT7, CBR1, SERPINB7, FBXL7, TOP2B, VPS35L, LRRK1, CCDC90B, MDK, SLC20A1, CACNA2D1, PLCB4, MTFR1, COL17A1, MT-CO1, MACROH2A2, NCK2, NSMAF, RORA, KLRD1, XRCC4, NEMF, MEIS2, NDST1, MTMR1, ITGB3BP, USP43, MTCL2, AKR1C3, HDAC1, UGCG, LONRF1, KCTD20, TMPRSS4, ITGB8, LTBP4, VAV3, APOD, HRH1, GABPB2, ZNF10, ARHGEF3, NAA35, RBM4B, DOCK1, PMAIP1, OPA1, DNAJB6, NAPRT, ADGRL2, RBMS3, ADNP, MINK1, WEE1, NDFIP2, NT5DC3, GOT2, ROBO2, AGBL5, RPP38, REPS1, CDC42BPB, CCDC171, DNAJC13, ARHGEF28, PCSK5, PPP2R2B, FRMD4A, PITPNC1, MAP3K1, ARPC4-TTLL3, INPP5D, PGAP1, ARHGAP21, PDLIM4, MLXIP, SH3BGRL3, TUT4, ECHDC2, FAM171A1, TMEM117, NADSYN1, RUNX1, LGALS7B, KLHL5, PLEC, EDN1, ITFG2, TESK2, FZD6, TSHZ3, ADORA2B, OCIAD2, NLRP1, ZNHIT6, SLC20A2, CYP4B1, WNT5B, CELSR2, SYNPO, SCPEP1, TP53BP1, PROM2, HES4, ZNF565, ZNF43, ZNF121, GNA13, FAM13B, RCOR3, KIAA1671, SINHCAF, RSRP1, HOOK2, CTTNBP2NL, LTBR, B3GALNT2, PRKX, DUSP14, DGKH, LAMA5, FAM120B, CNTN3, VPS35, PSTPIP2, PRKD2, LGALS7, MDFI, PPARA, AKT3, UBE4B, ARK2C, ABCD4, CCM2, GLOD4, ZNF33B, TRIM29, PIK3R1, LGALS8, SERPINF1, PRELID2, AFAP1, NIPSNAP2, SS18L1, CHCHD10, CYP2S1, IDS, MYH11, PTPRU, TNFRSF21, MINDY2, ATP2A2, MTSS2, EDARADD, GSTM4, SLC25A25, ANKH, PLXDC2, SULF2, SULT2B1, TSPAN14, KLF7, FOSL1, FGFBP1, CBL, MTOR, EIF2AK2, EML2, PDLIM1, ANXA8, POLH, ARHGAP23, ABCA13, TTC7A, HOMER1, MARK1, ANAPC1, MNAT1, BLCAP, SIPA1L2, SOX9, MTERF1, UBA6, PAWR, ACTR3, PRMT3, AVPI1, DNAJA4, ADGRG1, ADH7, SULF1, SFXN1, CD99, NACC2, AMFR, ZFYVE21, BNC2, STK38, SLC2A9, TPM4, SMAD1, ZNF814, SDK1, CRAMP1, TSPAN1, IFITM10, TBC1D8, MEIS1, VCL, MBOAT2, EPS8L1, METTL9, UBXN7, FGD6, ODF2L, PHTF2, ACTN4, BCAR3, SOCS7, LAMC2, PHF11, ZNF28, DENR, GRAMD2B, STK32A, SMYD2, NPAS3, PLEKHA5, ABLIM1, PIM1, XPO6, CCDC146, PYCARD, AXL, PDCD4, ITGB4, C2CD2, EEIG1, TRIP6, DENND1A, BMPR2, ACOT11, MICAL3, CREB1, FRYL, ZFP36L2, SH3PXD2B, TSHZ2, TMEM184B, NCK1, ELK4, WNT7B, TFDP2, HRAS, PRNP, RFX7, NOMO1, INPP5F, COL4A5, KLK10, FHOD3, FAM120AOS, MORC3, WDR27, AQP5, SCGB1A1, TRIT1, TLE5, CENPP, SLC9A9, JUP, SERPINE1, GOLM1, RPAP2, MROH7, RIC1, NHSL3, RNF126, BACE2, AHCTF1, S100PBP, CTDSPL, HYDIN, ISYNA1, ARB2A, MFSD6, TTC27, CD24, SH3GL1, SRGAP2, LDLRAD4, SEC14L1, KHDRBS2, HSPA9, PKP2, SIRAL2, MARF1, HACL1, AKR1C2, CC2D1A, MXRA7, RAP2B, PCNX2, ARL4C, SLC39A11, CAMSAP1, KLHL21, COL7A1, WWOX, CTNND1, AR, GSTK1, UPF3B, MYO5A, TP63, IGFBP6, UBAC1, KRT19, NCKAP5L, ZNF430, MOSMO, SYNJ2, ITGA2, MYADM, ACTN1, TMEM51, ZRANB3, LIMK2, ELN, RBFOX1, DENND6A, DENND2C, PPFIBP2, STK39, CBLB, SPDYE3, ITGB1, VEZT, ARL6IP6, TRMT2B, IRF6, CBLC, TIMP1, GNG12, BTRC, SSBP3, MTMR2, MUC4, FYB1, PLEKHH2, MCC, KRT5, ST6GALNAC2, EVA1C, SCD5, SRGAP3, SRGAP1, ST3GAL3, IGF2BP2, CHST9, SEPTIN10, TIAM1, SLC1A3, PLCB1, OSER1, APPL2, MTSS1, IL3RA, ANKRD10, BAG1, URB1, LRP4, IFFO2, SCARB1, PPIE, SMC6, PPP1R2, NRIP1, CDK6, STXBP3, SEMA5A, CUTC, PLD1, SEMA3A, LIMA1, ECT2L, AGRN, AXIN1, DST, CSE1L, CREB5, TNC, AFG3L2, SHROOM2, DCP2, ATXN2L, SMAD3, CORO1C, FBLN1, TMTC1, GARNL3, HDGFL3, ARF5, MED12L, STOM, SNX9, ABHD12, CDK17, PRICKLE2, ABTB3, DSC3, IGF1R, ZRANB1, GNAL, BLTP3B, ZDHHC11B, TBC1D2, PCDHGA1, OAT, CERS6, SIK1, SPATA6, CCND2, AOPEP, IFT54, CEP290, CD109, TMEM87B, SETD4, PDLIM5, NPRL3, GAPDH, CYRIB, PLXNB1, KSR1, OVOL2, KLHDC1, NASP, KHDC4, ZC2HC1A, EP400, ANXA8L1, RND3, ATP8B1, BICD2, KREMEN1, ATM, EPB41L4A, PRIM2, SRGAP2C, CDC14A, IFT25, PTPN14, SYNCRIP, CNTNAP3, PCSK7, ADH1B, HERC2, CD82, SGSM2, SNX7, SLC23A2, NAV3, NUP107, CDC40, UBASH3B, BAZ2A, RHBDF2, GPCPD1, LTBP1, CHST12, MPDZ, FKBP5, ARHGEF4, TNXB, TGFBR1, PAK1, FAM3B, NEK6, RBM4, IQCJ-SCHIP1, CACNB2, ANKRA2, EHF, SOBP, STX6, CERT1, ARHGAP42, GPD2, SENP7, XPC, CROT, TMEM168, PRKDC, PLCXD2, USP42, DLG1, DDR1, ARHGEF5, KIAA0930, DIP2A, NIPAL2, NECTIN1, WIPI1, PHLPP2, RAPGEF1, RNF168, D2HGDH, CGGBP1, BCR, KPNB1, MCUB, EHD4, EHBP1, ADD3, FOXN3, MRTFA, USP11, MAX, PLCE1, VAV1, NRP2, STON2, SPOCK3, TMEM39B, ROR2, SGPL1, ITM2B, FHL2, SDK2, SUGCT, SH3RF2, LBH, CLDN1, SPDYE16, PLAC8, SRPX2, VAV2, LCLAT1, PLPP2, SNCA, CRIP2, DDI2, ITGAV, PIGU, TTBK2, CPLANE1, TIGAR, PAX9, CLIP2, SUMF1, WDPCP, ANAPC7, ZNF280D, PTPRT, ROCK2, BACH2, ANKRD36C, BCL7C, CORO2A, KHDC1, EYA4, NOTCH1, EYA2, DKK3, SHPRH, CSTA, TMTC3, TLE3, CARD11, SAA1, SPDYA, KHDRBS1, STK24, PPP1CB, LUZP1, RARB, LYPLA1, CACUL1, PLAAT2, RHPN2, A4GALT, TG, DROSHA, EFHC1, CAPN13, TMEM40, FAM3C, UQCRC1, ATF6B, NPIPB6, ZNF611, ST6GALNAC1, PLIN3, GLI3, NPIPB2, CATSPER2, PLEKHG1, FXYD3, S100A16, NME1, ARSG, MCMBP, CLIP4, ALDH3A1, ZDHHC13, PKD2, SEMA3B, FLNB, TCP11L1, VSNL1, ALDH1A3, DEPDC5, BMAL2, DSG3, SLC4A4, EDA, COL27A1, RNF24, NAB1, CSAD, ABCC5, CALD1, NSG1, AKIRIN1, GOLGA8A, TACSTD2, IP6K2, TNS4, SLC25A21, RUFY2, SIAH2, GCNT1, TNS1, CSMD1, RAB4A, ENPP3, PER2, LRRC8A, ABI2, TERF1, CLU, ENAH, MCF2L2, PHLDB3, VMP1, MID1, EXOC1, ZNF562, IMMT, SLC39A6, ZCCHC8, CAVIN2, DDX50, TRPV4, ITGB5, CDCP1, ABI1, PGAM1, DCUN1D5, CAP2, CAMK1D, SOX4, NET1, SHLD2, ARL4D, NOMO3, STIM1, EOGT, OSBPL2, QTRT1, PLCL1, STAT2, RNF207, FZR1, VASP, FAT1, KCNMA1, TAFA2, BAIAP2, SPATS2L, ZFP64, ZBTB7C, ENTPD7, OPA3, KDM1B, SSBP2, DSG2, PDE10A, PDSS1, LARS2, TPBG, ADARB2, HMOX2, TOB1, CAV2, ECE1, IGFBP7, THOC3, PPL, ADAM28, ZNF251, NAV1, RILPL1, DDB2, BID, CAPN1, RALGPS2, MTCL1, TPM1, KLF3, KDM4A, DLG5, PHF14, SLC38A9, STMN1, RCBTB1, GRTP1, CELSR1, KCNN4, SACK1B, PACRG, PKD1, COL4A6, RAI1, SPDYE6, BCL7A, ARMCX4, IFI16, VOPP1, FRA10AC1, CPNE8, DTX2, SELENOI, TNFRSF10A, CFAP251, PLEKHA2, VPS4B, BCAM, HSPA4L, FBLIM1, S100A2, POLR3E, MAN1C1, ERBB2, SH3TC1, ANTXR1, MBP, PDGFA, PPME1, RIF1, TRIM66, OBSCN, SERINC2, AVL9, CYP4X1, SPTAN1, PGM2L1, PSD3, GADD45A, SAMD8, TENM4, TTC39B, FBXL18, TMEM237, CHD6, CYP24A1, SETBP1, ABCC1, FNBP1, PLCH2, VPS36, KLK11, TMEM123, GRB7, TIAM2, MAPKBP1, CDC14B, UHRF2, GAS7, ZNF846, RHOBTB3, SPIN1, PPFIBP1, DCAKD, DPYSL3, RXRA, SOX6, NNT, RP1, DGLUCY, SAMTOR, ZDHHC7, TMEM150C, TNS3, TMEM68, DNMT3A, GCC2, TRPS1, GART, SYTL1, QSER1, CASP2, MXI1, CSNK1E, OPTN, ZNF335, KRT17, FOXK1, PKM, MICALL2, ASAP2, RHOC, PLEKHA1, ZNF706, EMP1, TM7SF3, PCDH7, ITGA6, HIBADH, HNRNPL, HIBCH, INPP4B, PRKCH, SLC60A1, GPC3, VWA8, METTL8, WDFY2, OXCT1, SMG5, RPS4Y1, GLMN, ATXN3, RAB7B, SPP1, RB1, HS6ST2, GAS6, ANKS6, DUSP23, LITAF, ZNF586, WDFY1, ZNF326, BICD1, TBC1D32, SS18, ZBTB35, PFKP, IRF2, MICOS10-NBL1, ST7L, DNASE1, GPX2, FOXO1, FASTKD2, NDUFAF6, CCDC85B, TTC7B, CDC42EP4, TIMP3, TMCO4, DISC1, MAP3K9, ARHGEF10L, PXN, ID1, RHOD, SLX4IP, FAM185A, TPM2, FBXO32, ENOPH1, WDR49, NMD3, ALDH7A1, CDH3, TTC6, RUNX2, IRS2, COPG2, CLN8, JADE2, BARD1, TAF4B, SPAG16, HDAC3, PITPNB, PHLDA3, ZNF440

Column: jciinsight-10-187172-s028.xlsx-Figure_4-Unnamed_12
Genes (463): PDLIM2, CLIC4, CA12, BANK1, SPRY2, EPB41L3, ROS1, RASGRP1, CLIC2, TMEM92, PLA2G4F, AUTS2, BCAP29, ATP8A1, SMC4, TFCP2L1, MAP2, PAQR5, SLC26A9, SLC34A2, FAM241A, NALF1, CAVIN1, OXNAD1, NR3C2, PLAGL1, LHFPL6, MEF2C, ZNF165, C4BPA, DOT1L, RAB27B, ESYT3, FREM2, STX3, CTSH, MAPKAPK3, SLC25A38, SPRY4, PRKG1, MBIP, ELAPOR2, YOD1, PNP, CFTR, DGKD, FABP5, UBE2E2, SUSD2, FADS1, TREM1, ARHGAP45, STX11, SEMA4A, VEPH1, LGMN, CREB3L1, AMOTL1, MTARC1, PTTG1, ID4, UST, PPP1R1B, ERI2, ISOC1, FAM177B, LURAP1L, ARRDC3, LSM10, CHI3L1, KCNQ3, ICAM1, DCPH1, WIF1, GALNT10, DESI2, ARHGEF1, CCDC141, FTL, CAV1, RMC1, FGFR1, GGTLC1, ZDHHC3, QDPR, BLVRB, CECR2, RAPGEF5, LSS, LRP2, GEM, EML4, PID1, MRPL14, TMEM97, SLC25A44, DNM3, PLCXD1, CACNB4, ATP11A, G0S2, PLXND1, CLDN18, ACAT1, TLR2, SDC2, SFTPB, LRP6, SH3KBP1, SLC2A3, AGER, SAMD5, MAN1A1, SNX30, MT1X, METRNL, MICAL2, GANC, SLC68A1, TCEA3, MFSD2A, SOD3, PXMP4, BMP2, SGMS2, MAP3K21, KIRREL1, CISH, GPM6A, PTGFR, CADM1, KCNJ8, NPNT, KANK1, LAMP3, PTPRG, TMEM164, SNX25, ACOXL, EVA1A, CACNA2D2, NFKBIA, NPR1, EDIL3, MLH3, ACADL, TSPAN4, RND1, MALL, TACC1, TCF7L1, MT1E, ETV5, PEBP4, PNRC1, CSF3, PLPP3, ACAT2, ACSS3, NLGN1, CPB2, NAPSA, TFPI, HACD1, GPLD1, RILP, MITF, ELOVL7, SLC39A8, NECAB1, PTPDC1, GYPA, TST, TANC2, ABCA3, FHDC1, CD302, NNMT, SEZ6L2, PAPSS2, C9, MAP3K20, SOCS2, SYT15, ITPRIP, EHD1, COL12A1, SELENOP, BORCS5, PHACTR1, NCAPH2, SDR16C5, GPHN, SHISA2, SLC48A1, DLC1, SERPINA1, PIGA, EDNRB, MYO16, COBLL1, CLIC3, HPN, RAB38, EDEM1, MEGF6, SLC22A3, NECAB3, RHOBTB2, AFF3, TMEM163, OTUD3, LGALSL, RRAS, HKDC1, NR1D1, RAI2, TCOF1, PITPNM2, LRRK2, CA2, GGT1, IQCN, SLC22A31, RASSF8, LHFPL3, MMP28, ESAM, LGI3, S100A14, S100A9, ADRB2, GYS1, GLS, GKN2, GATA6, CPEB2, OPHN1, CELF2, TAOK3, IGFLR1, NPC1, COLEC12, RPL23, CD83, KLHL29, LONRF3, HMOX1, NIM1K, FAM110B, ARHGAP31, SELENBP1, SOD2, VDR, AADAC, BOK, FURIN, SMAGP, CYBRD1, AP1S2, TTN, DPP4, GUCD1, STAT4, CLCN5, PLA2G1B, HHIP, IER2, SCEL, HLA-DPA1, FNIP2, RASSF5, KLHL2, SFTPA1, PON3, CPM, VEGFA, TNFSF15, HPCAL1, AREG, DRAM1, HBEGF, HSD17B4, HOPX, RASGRF1, COL8A1, ACOT1, CD36, DHCR7, PARM1, NFKB1, NRGN, ROR1, NAMPT, DLG2, ST7, STAM, CGNL1, ZNF710, PTPN1, GAB1, SMIM1, TOP1, SLC25A5, DOK4, CNOT8, WFDC3, CEMIP2, PARD6B, SLC7A2, CSF1, LRP2BP, C2, NUP58, CCL20, ANKRD29, TMEM125, FZD5, NUPR1, DBI, PEG10, PLIN2, FLRT3, PIP5K1B, MT2A, FGF7, TEX14, CACNB1, HYAL1, PEA15, CRTAC1, ETV1, SULT1A1, NPC2, MSN, PRRT2, TACC2, PPP2R5A, MID1IP1, ATP2B4, TRIB1, ATP6V0A1, ADGRD1, ACSL4, HIF1A, PCDH9, SCD, TNNC1, SFTPA2, BTBD16, ABTB2, ABCC9, SLAIN1, ZNF385B, SPAG9, SCTR, FAM20A, MYO1B, HSPB8, DCC, FRMD4B, FMO5, ACOT2, FAH, PRTG, ELF5, TBC1D4, CKS2, APBB1IP, STARD4, PRKD1, CXCL3, GSTA4, MLPH, AGPAT2, SLC6A14, BMP1, SHC3, MGLL, ALPL, MYL9, CDC42EP1, SFTA2, SGPP2, FASN, SORBS1, MYC, BTBD19, SLC5A8, PDLIM3, ERN1, MCTP1, SULT1A2, ADAMTS9, CFL2, AK1, P3H2, DUSP16, RAP1GAP, ABCC4, LPCAT1, CHCHD7, NR1H2, SFTPC, CCNYL1, RAB11FIP2, TOX, CNKSR3, MARCHF3, MT1G, RIPOR3, SFTPD, STARD13, OTULINL, SLC27A3, LPIN2, RGS16, SERPINH1, GJA1, EPHA4, TNIK, ORM1, ASRGL1, CSF3R, LAMA3, MPST, DCXR, ERG28, GAB2, CD44, ICAM5, DUSP6, MRC2, SPIRE1, RFTN1, TCIM, CXCL2, SLC7A8, AMMECR1, KIDINS220, TWIST2, ACSL5, MACROD2, CAT, CLSTN3, AGBL1, MEGF9, POU2F3, ADAMTS1, CITED2, ALOX15B, SLCO4C1, RIDA, SLC7A11, CHI3L2, USP13, AQP4, HACD2, ITPR2, COL4A3, PGC, GOLT1A, LPL
